Source: Rummagene, which extracts columns of genes from supplementary tables. Genes are given as human symbols even where the study used another organism, and not in the table's order.

Genes (7): ACTA1, ALPL, BGLAP, BMP2, COL1A1, GAPDH, RUNX2
Column: fbioe-09-640053.nxml--Primer
Caption: actin alpha 1, skeletal muscle (ACTA1), and glyceraldehyde-3-phosphate dehydrogenase (GAPDH) were ran (primer sequences: **Table 1**)  Primer sequences for PCR protocolACTA1GAPDHALPLBMP2COL1A1OCNRUNX2

Paper: PMC8010662
